Source: Rummagene, which extracts columns of genes from supplementary tables. Genes are given as human symbols even where the study used another organism, and not in the table's order.

Genes (2049): ABCA1, ABCB4, ABI1, ABL1, ACAT1, ACAT2, ACE, ACE2, ACKR2, ACKR3, ACO1, ACOX1, ACP1, ACSL5, ACTL6A, ACTN4, ACVR1C, ACVR2B, ACVRL1, ADA, ADAM10, ADAM12, ADAM17, ADAMTS12, ADAMTS18, ADCY1, ADCYAP1, ADIPOQ, ADM, ADORA2A, ADORA2B, ADORA3, ADRA1A, ADRA1B, ADRA1D, ADRB3, ADRM1, AFAP1, AFAP1L2, AFP, AGER, AGR2, AGRP, AGT, AGTR1, AGTRAP, AHNAK, AHR, AHSG, AIMP1, AIP, AIRE, AK1, AKAP13, AKIP1, AKIRIN2, AKR1B1, AKR1C3, AKT1, AKT2, ALB, ALDH1A3, ALDH2, ALK, ALKBH1, ALKBH7, ALOX12, ALOX15, ALX4, AMBP, AMBRA1, AMER1, AMH, AMOT, AMOTL1, AMOTL2, ANGPT1, ANGPT2, ANKRD42, ANKS1A, ANTXR2, ANXA1, ANXA4, ANXA7, AP2A1, AP2A2, APC, APC2, APEX1, APLN, APLNR, APOA2, APOE, APOL1, APOM, APP, AQP1, AR, AREG, ARG1, ARHGAP1, ARHGAP31, ARHGAP4, ARHGAP5, ARHGDIA, ARHGEF11, ARHGEF17, ARHGEF28, ARID1A, ARID1B, ARMC10, ARNT, ARNT2, ARRB1, ARRB2, ASCC1, ATAD3A, ATF1, ATF2, ATF3, ATF4, ATF5, ATF6, ATF6B, ATG16L1, ATG5, ATG7, ATM, ATP1A2, ATP1B1, ATP2A1, ATP2B2, ATP6AP2, ATP7B, ATXN2, AURKA, AURKB, AVP, AXIN1, AXIN2, BACH1, BAG1, BAG6, BAP1, BCAP31, BCAR1, BCAS2, BCL10, BCL11B, BCL2, BCL2L1, BCL2L11, BCL2L12, BCL3, BCL6, BDKRB1, BDNF, BGN, BHLHE40, BICC1, BICD2, BIRC2, BIRC3, BIRC5, BLM, BLNK, BMP10, BMP15, BMP2, BMP4, BMP6, BMP7, BMPR1A, BMPR1B, BMPR2, BMX, BNIP3L, BOP1, BPIFA1, BRAF, BRCA1, BRCA2, BRD2, BRD4, BRD7, BRMS1, BSCL2, BSG, BTG2, BTK, BTNL2, BTRC, BUB3, C1QBP, C1QTNF1, C3, C3AR1, C5, C5AR1, C5AR2, C6, C7, C9, CA9, CAB39L, CABLES1, CACTIN, CACYBP, CALCA, CALCR, CALR, CALU, CAMK2G, CAMK4, CAMP, CAMSAP2, CARD14, CARD9, CARM1, CASP8, CASQ1, CASR, CAT, CAV1, CAV3, CBL, CBX2, CBX3, CBX5, CBX7, CCHCR1, CCK, CCKBR, CCL1, CCL11, CCL2, CCL22, CCL3, CCL5, CCN1, CCN2, CCN3, CCN4, CCN5, CCND1, CCND3, CCNI, CCR2, CCR4, CCR5, CCT5, CD14, CD24, CD244, CD274, CD28, CD300C, CD36, CD38, CD40, CD40LG, CD44, CD58, CD9, CDC42, CDH1, CDH11, CDH13, CDH17, CDH5, CDK19, CDK2, CDK5, CDK5R1, CDK5R2, CDK5RAP3, CDK8, CDK9, CDKN1A, CDKN1B, CDKN2A, CDON, CDT1, CDX1, CEACAM1, CEBPA, CEBPB, CEBPD, CELA2A, CERK, CFB, CFLAR, CFTR, CGAS, CGGBP1, CHADL, CHCHD10, CHD1, CHD8, CHEK2, CHI3L1, CHIA, CHRM1, CHRM2, CHRM3, CHRNA7, CHTOP, CHUK, CIDEC, CIITA, CINP, CIP2A, CIRBP, CITED1, CITED2, CKAP4, CLCA2, CLCN5, CLDN2, CLDN7, CLDN9, CLEC10A, CLEC11A, CLEC4E, CLEC4G, CLEC7A, CLTC, CLU, CMKLR1, CNGA3, CNOT6L, CNOT7, CNR1, CNR2, CNTF, CNTFR, COL10A1, COL18A1, COL1A2, COL3A1, COL4A3, COL5A1, COMMD1, COP1, COPA, COPS8, CPE, CPT1B, CRABP1, CREB1, CREB3, CREB3L1, CREB3L2, CREBBP, CREM, CRH, CRIP2, CRP, CRTAP, CRTC1, CSF1, CSF1R, CSF2, CSF2RA, CSF2RB, CSF3, CSHL1, CSNK1E, CSNK2A2, CST3, CST5, CST7, CTBP1, CTBP2, CTDNEP1, CTDSPL2, CTH, CTNNB1, CTNNBIP1, CTNND1, CTR9, CTSG, CTSS, CUL4A, CUL9, CUX1, CX3CR1, CXADR, CXCL12, CXCL16, CXCL2, CXCL3, CXCL8, CXCR2, CXCR4, CXXC1, CXXC4, CXXC5, CYB561A3, CYB5R4, CYBA, CYBB, CYLD, CYP2J2, CYP4V2, CYP7A1, CYRIA, CYRIB, CYSLTR1, CYSLTR2, DAB2, DAB2IP, DACH1, DAP3, DAXX, DCAF1, DCN, DDB2, DDIT3, DDR2, DDX17, DDX24, DDX25, DDX3X, DDX5, DEF6, DEK, DGCR8, DGKA, DGKH, DHX8, DICER1, DIO2, DISC1, DKK4, DLL1, DLX2, DMTF1, DNAJB4, DNAJC3, DNASE1L3, DNASE2, DNMT1, DNMT3B, DOCK8, DOT1L, DPH5, DPP4, DPY30, DPYSL2, DRAP1, DRD1, DRD2, DSG3, DSP, DST, DUOX1, DUOX2, DUSP1, DUSP11, DUSP5, DUX4, DYNLL1, DYNLRB1, DYRK1A, DYSF, E2F1, E2F3, E2F5, EBF3, EBF4, EBI3, ECD, ECSIT, EDEM1, EDN1, EDN3, EEF1A1, EFNA1, EFNA2, EFNA3, EFNA4, EFNA5, EGF, EGFR, EGLN1, EGR1, EGR2, EHD1, EHF, EHMT1, EHMT2, EID2, EIF2A, EIF2AK2, EIF2AK3, EIF3E, EIF4E, EIF4EBP1, EIF4G2, ELAC2, ELANE, ELAVL1, ELF3, ELF4, ELK1, ELK3, ELK4, ELL, ELOA, EMD, ENG, ENTPD1, EP300, EP400, EPAS1, EPCAM, EPGN, EPHB1, EPO, EPSTI1, ERBB2, ERBB3, ERBB4, ERBIN, ERC1, EREG, ERF, ERFE, ERG, ERN1, ERO1A, ERVW-1, ESR1, ESR2, ESRRA, ESRRG, ETS1, ETS2, ETV1, ETV4, ETV5, EVX2, EXOC3L1, EXOSC10, EXT1, EZH2, F10, F2, F2R, F2RL1, F2RL3, F3, F7, FABP4, FABP5, FADD, FAM168A, FAM177A1, FAM3B, FANCA, FANCC, FAS, FASLG, FBN1, FBXL12, FBXL16, FBXO22, FBXO25, FBXO32, FBXW7, FCER1G, FCGR2A, FCGR2B, FCN1, FDFT1, FERMT2, FGF1, FGF10, FGF14, FGF18, FGF19, FGF2, FGF21, FGF3, FGF4, FGF5, FGF7, FGF8, FGFR1, FGFR2, FGFR4, FH, FKBP1A, FKBP5, FKBPL, FLCN, FLI1, FLII, FLT1, FLT3, FLT3LG, FMR1, FN1, FNDC5, FOLR1, FOS, FOSB, FOSL1, FOSL2, FOXA1, FOXA2, FOXC1, FOXC2, FOXF2, FOXG1, FOXL1, FOXL2, FOXM1, FOXO1, FOXO3, FOXO4, FOXP2, FOXP4, FRAT1, FRAT2, FRMD6, FSHB, FSHR, FST, FTMT, FUS, FXYD1, FZD1, FZD7, FZD8, GABARAP, GABARAPL1, GABARAPL2, GABRG2, GAD1, GADD45A, GADD45G, GAL, GALNT6, GALR2, GAPDH, GAS2L3, GAST, GATA3, GATA4, GATA6, GBP2, GCG, GCNT1, GDF10, GDF11, GDF15, GDF2, GDF9, GFAP, GFI1, GFRA2, GH1, GIP, GIPC1, GJA1, GJA3, GLI1, GLI2, GLI3, GLIS1, GLIS2, GLP1R, GLRX, GNA13, GNA14, GNA15, GNAI3, GNAQ, GNB1, GNB2, GNL1, GNL3L, GNRH1, GPC2, GPD1L, GPER1, GPHA2, GPHB5, GPI, GPNMB, GPR32, GPS1, GPS2, GPX1, GPX8, GRAP, GRB2, GRHL3, GRIN1, GRN, GRPR, GSK3A, GSK3B, GSKIP, GSN, GSTM1, GSTO1, GSTP1, GTF2B, GTF2I, GUCA2B, GZMA, H1-1, H1-2, H1-6, H2AX, H2BC21, HABP2, HAND2, HAO1, HASPIN, HAT1, HAVCR1, HAVCR2, HBB, HBEGF, HBP1, HCRT, HDAC1, HDAC10, HDAC2, HDAC3, HDAC4, HDAC7, HDAC8, HES1, HES6, HEY1, HFE, HGF, HGS, HIF1A, HIPK2, HIRA, HLTF, HLX, HMGA1, HMGB1, HMGB2, HMGN2, HMGXB4, HMOX1, HNF1A, HNF1B, HNF4A, HNRNPA1, HNRNPA2B1, HNRNPAB, HNRNPD, HNRNPU, HOXA13, HOXA4, HOXA5, HOXA6, HOXB13, HOXB4, HOXB7, HOXB9, HOXC5, HOXD10, HOXD3, HP1BP3, HPSE, HRAS, HS6ST2, HSD11B2, HSF1, HSP90AA1, HSP90B1, HSPA9, HSPB1, HSPB3, HSPD1, HSPG2, HTATIP2, HTT, HUWE1, HYAL2, IBTK, ICAM1, ICMT, ID1, ID2, ID3, IDH1, IDH2, IFI16, IFIH1, IFNA10, IFNA14, IFNA16, IFNA17, IFNA2, IFNA21, IFNA4, IFNA5, IFNA6, IFNA7, IFNA8, IFNAR1, IFNAR2, IFNB1, IFNG, IFNGR1, IFNGR2, IFNK, IFNL1, IFNL2, IFNL3, IFNL4, IFNLR1, IFRD1, IGBP1, IGF1, IGF1R, IGF2, IGFBP1, IGFBP2, IGSF11, IK, IKBIP, IKBKB, IKBKE, IKBKG, IKZF1, IKZF3, IL10, IL10RB, IL11, IL11RA, IL12RB1, IL13, IL15, IL17A, IL17B, IL17C, IL17F, IL17RA, IL18, IL18RAP, IL1A, IL1B, IL1R1, IL1R2, IL1RAP, IL1RN, IL2, IL20RA, IL21, IL22, IL22RA1, IL24, IL25, IL27, IL2RA, IL3, IL32, IL33, IL36A, IL36B, IL36G, IL36R, IL37, IL4, IL4I1, IL5, IL6, IL6R, IL6ST, IL7, ILF3, ILK, ING2, ING3, ING4, ING5, INHA, INHBA, INPP4B, INS, INSIG1, INSR, INTS11, IPMK, IRAK1, IRAK2, IRAK3, IRAK4, IREB2, IRF1, IRF2, IRF2BP1, IRF3, IRF4, IRF5, IRF6, IRF7, IRF8, IRF9, IRGM, IRS1, IRS2, ISG15, ITCH, ITGA11, ITGA2, ITGA3, ITGA5, ITGA6, ITGA7, ITGAV, ITGB1, ITGB2, ITGB3, ITGB8, JADE1, JAG1, JAG2, JAK1, JAK2, JARID2, JMJD1C, JUN, JUNB, JUND, KAT2A, KAT2B, KCNJ10, KCNJ2, KCNQ1, KDELR1, KDM1A, KDM2B, KDM3A, KDM4D, KDM5B, KDM8, KHDRBS2, KIDINS220, KIF3A, KIFAP3, KIRREL1, KISS1, KIT, KITLG, KL, KLB, KLF10, KLF11, KLF15, KLF16, KLF17, KLF2, KLF3, KLF4, KLF5, KLF6, KLF7, KLHL21, KLHL42, KLK1, KLK3, KMT2D, KMT5B, KNG1, KRAS, KRT14, KRT17, KSR2, LAMA1, LAMA4, LAMA5, LAMB1, LAMP2, LAMTOR5, LARP1, LASP1, LATS1, LATS2, LBP, LCK, LCN2, LCOR, LDB1, LDLR, LECT2, LEF1, LEFTY2, LEO1, LEP, LEPR, LETMD1, LGALS1, LGALS3, LGALS8, LGALS9, LGR6, LHX1, LHX4, LIF, LILRA2, LILRB1, LIMS1, LIMS2, LIN7C, LIPE, LLGL2, LMNB1, LMO2, LONP1, LPA, LPAR1, LPAR2, LPAR3, LPIN1, LPL, LRAT, LRP1, LRP1B, LRP5, LRP6, LRP8, LRPAP1, LRPPRC, LRRC19, LRRC26, LRRC8C, LRRFIP2, LSS, LTB4R, LTBR, LTF, LUM, LY6E, LY6K, LY96, LYL1, LYN, MACROD1, MACROH2A1, MAFB, MAGEA4, MALT1, MAML1, MANF, MAP2K1, MAP2K2, MAP2K3, MAP2K4, MAP2K5, MAP2K6, MAP2K7, MAP3K1, MAP3K11, MAP3K12, MAP3K13, MAP3K14, MAP3K3, MAP3K5, MAP3K7, MAP3K8, MAPK1, MAPK10, MAPK11, MAPK12, MAPK13, MAPK14, MAPK3, MAPK7, MAPK8, MAPK8IP1, MAPK8IP2, MAPK9, MAPKAPK2, MAPKAPK3, MAPKBP1, MAPT, MARCHF3, MARK2, MARK4, MASTL, MAT1A, MAVS, MAX, MAZ, MBD2, MBD3, MBTD1, MC4R, MCAM, MCF2, MCRS1, MDC1, MDM2, MDM4, MECOM, MECP2, MED12, MED14, MED15, MED16, MEF2A, MEF2C, MEF2D, MEFV, MELK, MEN1, MEOX2, MEP1A, MET, MFAP4, MIB2, MIF, MITF, MKNK1, MLXIP, MLXIPL, MMP1, MMP10, MMP12, MMP14, MMP2, MMP8, MMP9, MNT, MPZ, MRGPRX1, MRPL12, MRTFA, MRTFB, MSC, MSI1, MSI2, MSR1, MST1, MST1R, MSTN, MSX1, MTA1, MTA2, MTA3, MTBP, MTOR, MTTP, MUC1, MUC13, MUC2, MUC5AC, MUCL1, MVP, MXD1, MYB, MYBL2, MYC, MYCBP, MYCN, MYD88, MYF6, MYH10, MYOC, MYOCD, MYOD1, MYZAP, N4BP1, N4BP2L2, NAALADL2, NAB1, NAB2, NACC1, NACC2, NAMPT, NANOG, NAPRT, NASP, NBEAL2, NBN, NCAM1, NCF1, NCK1, NCOA1, NCOA2, NCOA3, NCOA4, NCOA6, NCOR1, NCOR2, NDRG1, NEDD4, NEDD9, NEIL2, NEK10, NEK4, NELFA, NELFB, NET1, NEU3, NEURL1, NEUROG1, NF1, NFAT5, NFATC2, NFE2L2, NFIX, NFKB1, NFKB2, NFKBIA, NFKBIB, NFKBIE, NFKBIZ, NFU1, NFYA, NFYB, NGF, NGLY1, NHERF1, NIBAN2, NKX2-1, NKX2-3, NKX3-1, NLRC4, NLRC5, NLRP12, NLRP3, NMB, NME1, NME3, NMNAT3, NMRAL1, NNMT, NOC2L, NOD1, NOD2, NODAL, NOLC1, NONO, NOS1, NOS2, NOSTRIN, NOTCH1, NOTCH3, NOX1, NOX4, NPAT, NPHS1, NPM1, NPPB, NPS, NPVF, NR0B2, NR1D2, NR1H2, NR1H3, NR1H4, NR1I2, NR1I3, NR2E1, NR2F1, NR2F6, NR3C1, NR3C2, NR4A1, NR4A2, NR5A2, NRAS, NRF1, NRG1, NRG2, NRP2, NSA2, NSD2, NSUN3, NTF3, NTN4, NTRK1, NTRK2, NUCLEOLIN, NUDT16L1, NUP62, NUPR1, OAS1, OCLN, OGA, OGT, OLA1, OLR1, OMG, ONECUT1, OPA1, OR51E1, OSBPL8, OSCAR, OSM, OSMR, OTULIN, OXSR1, P2RX4, P2RY1, P2RY2, P2RY6, PA2G4, PACS1, PACS2, PADI2, PAEP, PAF1, PAK1, PAK2, PALLD, PARP1, PARP9, PAX1, PAX3, PAX5, PBRM1, PBX2, PCBP4, PCGF2, PDE3A, PDE6B, PDGFB, PDGFRA, PDIA6, PDPK1, PDX1, PDZD2, PEBP4, PELI2, PELP1, PER3, PEX2, PF4, PGF, PGLYRP2, PGR, PHB1, PHB2, PHF1, PHF5A, PHLDA1, PHLPP1, PI3, PIAS2, PIAS4, PIERCE1, PIK3CA, PIK3CD, PIK3CG, PIK3R1, PIM1, PIN1, PITX2, PKD1, PKIA, PKM, PKNOX2, PKP2, PLA2G2E, PLAA, PLAG1, PLAGL1, PLAGL2, PLAT, PLAU, PLAUR, PLCE1, PLCG1, PLEKHM1, PLK1, PLK3, PLN, PLOD1, PLPP3, PMEPA1, PML, PNN, PNPT1, POLB, POLDIP3, POLG2, POLR2A, POLR2M, POMC, POU2F1, POU2F2, POU2F3, POU4F3, POU5F1, PPARA, PPARD, PPARG, PPARGC1A, PPARGC1B, PPM1A, PPP1CA, PPP1R13L, PPP1R1A, PPP1R1B, PPP2CA, PPP2R5A, PPP2R5C, PPP2R5E, PPP3CA, PPP5C, PPRC1, PPY, PRAME, PRCC, PRDM1, PRDM16, PREB, PRG3, PRKAA1, PRKAA2, PRKAG3, PRKAR2B, PRKCA, PRKCB, PRKCD, PRKCE, PRKCH, PRKCI, PRKCZ, PRKD1, PRKD2, PRKDC, PRKG1, PRKN, PRL, PRLR, PRMT1, PRMT3, PRNP, PROC, PROK1, PROM1, PRTN3, PSAT1, PSEN1, PSEN2, PSMA2, PSMB10, PSMB11, PSMB8, PSMB9, PSMC4, PSMC5, PSMD10, PSMD6, PSME3, PTAFR, PTBP3, PTCH2, PTEN, PTGER1, PTGER2, PTGER4, PTGES, PTGFR, PTGIS, PTGR2, PTGS1, PTGS2, PTH, PTHLH, PTK2, PTK2B, PTP4A1, PTPN1, PTPN11, PTPN22, PTPN3, PTPN6, PTPRE, PTPRJ, PTTG1, PTX3, PYCARD, PYHIN1, QKI, RAB11A, RAB11FIP3, RAB2A, RAB5B, RAB7A, RABGEF1, RAC1, RAC2, RACK1, RAD9A, RAE1, RAF1, RALA, RAMP3, RANBP2, RAP1A, RAPGEF3, RAPGEF4, RARA, RARB, RARG, RARRES2, RASA1, RASSF1, RASSF5, RASSF7, RB1, RB1CC1, RBM17, RBMX, RBPJ, RC3H1, RCAN1, RCC1, RCE1, REL, RELA, RELB, RET, RETN, RETSAT, RFFL, RFX2, RFX5, RFXANK, RFXAP, RGMB, RGS2, RGS20, RHO, RHOA, RHOB, RHOBTB2, RICTOR, RIGI, RING1, RIPK1, RLIM, RNASEH1, RNASEH2A, RNASEH2B, RNASEL, RND3, RNF11, RNF126, RNF138, RNF144B, RNF152, RNF2, RNF20, RNF31, RNF34, ROCK1, ROCK2, ROR1, ROR2, RORA, RORC, RPL19, RPL22, RPL37, RPS15, RPS19, RPS20, RPS3, RPS6KA2, RPS6KA4, RPS6KA5, RPSA, RPTOR, RRP1B, RSL1D1, RUNX1, RUNX2, RUNX3, RXRA, RXRB, RXRG, RYBP, S100A11, S100A4, S100A6, S100A7, S100A8, S100A9, S100B, SAA1, SAFB, SAFB2, SALL2, SAMHD1, SAMSN1, SASH1, SAT1, SATB2, SAV1, SBDS, SCAI, SCAP, SCD, SCGB1A1, SCML2, SCN1B, SCN7A, SCNN1B, SDC1, SDC2, SDCBP, SDF4, SELE, SELENOS, SELP, SELPLG, SEMA7A, SENP2, SENP3, SENP5, SENP8, SERPINA1, SERPINC1, SERPINE1, SERPINF1, SETD2, SETX, SF1, SFN, SFRP1, SFRP4, SFTPA1, SFTPA2, SFTPC, SFTPD, SGF29, SGK1, SGPL1, SH3GLB1, SH3KBP1, SH3TC2, SHC1, SHH, SIAH1, SIGIRR, SIM1, SIN3A, SIN3B, SIPA1, SIRPA, SIRT1, SIRT3, SIRT6, SIRT7, SKI, SKP2, SLC12A6, SLC13A1, SLC22A5, SLC25A13, SLC29A1, SLC2A3, SLC3A2, SLC48A1, SLC52A1, SLC7A2, SLC9A1, SLC9A3, SMAD1, SMAD2, SMAD3, SMAD4, SMAD5, SMAD7, SMARCA4, SMARCB1, SMARCD1, SMC3, SMPD1, SMTNL1, SMURF2, SMYD1, SNAI1, SNAI2, SNCA, SND1, SNRPA1, SNRPB, SNTB1, SNW1, SOAT1, SOCS1, SOCS3, SOCS6, SOD1, SOS1, SOST, SOX11, SOX2, SOX4, SOX6, SOX7, SOX9, SP1, SP100, SP110, SP2, SP3, SP4, SP6, SPARC, SPDEF, SPHK1, SPI1, SPINT2, SPP1, SPTBN1, SQSTM1, SRA1, SRC, SRCAP, SREBF1, SREBF2, SRF, SRGAP1, SRI, SSC5D, SSRP1, ST14, ST6GAL1, ST6GALNAC1, STAG2, STAMBPL1, STARD3, STAT1, STAT2, STAT3, STAT4, STAT5A, STAT5B, STAT6, STEAP3, STING1, STK11, STK16, STK3, STK38, STK38L, STK4, STK40, STMN1, STRAP, STX12, STXBP3, STXBP4, SUB1, SUPT16H, SUPT20H, SUV39H1, SUZ12, SYF2, SYK, SYMPK, SYNM, SYVN1, TAB1, TAC1, TAF12, TAF4, TAF4B, TAF6, TAF9, TAL1, TANK, TAP1, TARDBP, TAX1BP3, TBC1D1, TBK1, TBP, TBPL1, TBX5, TCF12, TCF20, TCF3, TCF7L2, TCHP, TCIM, TCL1A, TCP1, TEAD4, TEK, TERF1, TERF2, TERF2IP, TERT, TET2, TEX10, TEX11, TF, TFAM, TFAP2A, TFAP2B, TFAP2C, TFAP2D, TFAP2E, TFAP4, TFCP2, TFE3, TFF3, TFPI, TFPI2, TFRC, TGFA, TGFB1, TGFB1I1, TGFB2, TGFB3, TGFBR1, TGFBR2, TGFBR3, TGIF1, TGIF2LX, TGM2, THBS1, THBS2, THPO, THRA, THRB, TICAM1, TIFA, TIMP3, TINCR, TIRAP, TLE1, TLE3, TLN2, TLR1, TLR2, TLR3, TLR4, TLR5, TLR6, TLR7, TLR9, TMEM106B, TMEM119, TMEM126A, TMEM184A, TMEM9B, TMPRSS4, TMSB4X, TNC, TNF, TNFAIP6, TNFAIP8, TNFRSF18, TNFRSF1A, TNFRSF1B, TNFRSF25, TNFRSF8, TNFSF10, TNFSF11, TNFSF12, TNFSF13B, TNFSF14, TNIP1, TNIP3, TNPO2, TOLLIP, TOP3A, TOPBP1, TOPORS, TOR1A, TOR2A, TP53, TP53BP2, TP53INP1, TP63, TP73, TPSG1, TRADD, TRAF3, TRAF3IP2, TRAF6, TRAP1, TREM1, TREM2, TRERF1, TREX1, TRG, TRH, TRIB3, TRIL, TRIM2, TRIM24, TRIM25, TRIM3, TRIM33, TRPC1, TRPC6, TRPM2, TRPM3, TRPV4, TRRAP, TSC1, TSC2, TSC22D1, TSC22D3, TSG101, TSLP, TSPYL2, TTC39B, TTC5, TUBB1, TUG1, TWIST1, TWIST2, TWNK, TXN, TXNIP, TYMP, TYROBP, U2AF2, UBA1, UBA5, UBB, UBE2E1, UBE2V1, UBE3A, UBQLN2, UBR5, UCHL1, UCN, UCN2, UFC1, UIMC1, ULK2, UPK3A, UQCC3, USE1, USF1, USF2, USP18, USP2, USP22, USP29, USP38, USP42, USP7, UTP3, VAV2, VAV3, VCAN, VCP, VDR, VEGFA, VEGFB, VGLL4, VHL, VIM, VIP, VIPR1, VLDLR, VPS18, VSX2, VTN, WARS1, WBP2, WDR13, WDR5, WDR77, WDR82, WNK3, WNT1, WNT16, WNT3, WNT3A, WNT4, WNT5A, WRN, WT1, WTAP, WTIP, WWTR1, XBP1, XDH, XIAP, XPO7, XRN2, YAP1, YARS1, YBX1, YEATS4, YWHAB, YWHAQ, YWHAZ, YY1, ZAP70, ZBTB10, ZBTB16, ZBTB17, ZBTB33, ZBTB49, ZBTB5, ZBTB7A, ZBTB7C, ZBTB8A, ZDHHC7, ZEB1, ZEB2, ZFAT, ZFP36, ZFY, ZFYVE16, ZFYVE9, ZIC1, ZIC3, ZMPSTE24, ZNF106, ZNF148, ZNF202, ZNF277, ZNF281, ZNF300, ZNF346, ZNF410, ZNF451, ZNF467, ZNF503, ZNF549, ZNF580, ZNF581, ZNF598, ZNF599, ZNF710, ZNF740, ZNF750, ZUP1, ZXDC, ZYX
Column: mmc8.xlsx-superficial_conjunctival_epith-Upstream_Regulator

Genes (115): ACLY, ADA, AEBP1, AGRP, ALDH1A2, BHLHE22, BPIFA1, CEBPZ, CHCHD10, CHI3L1, CLDN7, CR1L, CREB3L1, CTNNB1, CYP2E1, DDX3X, DOT1L, DSP, EGF, EIF2B5, EN1, ENTPD5, EPRS1, ETV5, FBN1, FLVCR1, FOXA1, FOXP2, FOXP4, FUS, GCK, GLI1, GNRH1, GNRH2, GPX8, GREB1, GSK3B, HRAS, HSP90B1, IFRD1, IL13, IL17C, IL22RA1, ITGA9, ITGAV, ITGB3, ITGB5, ITGB6, ITGBL1, ITPR2, JUN, JUNB, KDM6B, KIF26A, KNG1, LAMC1, LARP1, LIN28A, MAP2K1, MAP3K12, MAPT, MC4R, MKX, MLXIPL, MYC, MYCL, MYCN, NKX2-3, PDGFC, PDGFRB, PLA2G2E, PLA2G5, POLG, PRDM8, PSEN1, RACK1, RALBP1, RCOR1, RFX1, RFX2, RFX3, RFX4, RFX5, RFXANK, RFXAP, RHEB, RHOJ, RICTOR, RPS15, RRP1B, RUNX3, SEMA7A, SENP1, SETX, SIN3B, SKIL, SMAD3, SP3, SPDEF, STX3, SUCNR1, SUCO, TAF1, TAF4, TBP, TGFB2, TGFBR1, TMPRSS13, TP53, UBE3C, VGLL3, VTN, YAP1, ZEB1, ZFHX3
Column: mmc8.xlsx-fibroblasts-Upstream_Regulator

Paper: PMC9222349 (part 7 of 7)
